Gene lists read by software from the paper's tables and supplementary files (Rummagene). Names were converted to human gene symbols, whatever the organism studied; row order is not kept.

Genes (2479): ZBED3 RUNDC3B MTRF1L TBC1D4 EOGT B4GALT6 UBE2B KPNA1 CDC27 NICN1 DNM1L CNTN1 INTU PRDM15 CCN2 PLS1 WNT7B ELAC1 VWDE PTER LARS2 IL13RA1 FRMD3 MNAT1 CSTF3 SLC30A6 MCC DCPS HDDC2 MICAL2 MON2 PM20D2 LMBRD1 KLHL23 RIGI LRIF1 RIPK2 AP4S1 CSGALNACT2 ADGRF1 C5 PRDM8 TGFB3 LSM6 MRPL22 RNGTT NOC3L TNFSF12 MRPL1 BMPR1B XPNPEP1 SLC2A12 PTAFR SLC9A6 SMIM15 AATF CCDC34 PGBD1 MYL1 ZMAT4 CTDSPL2 PAQR3 SNX25 NIN TUSC3 NMNAT2 FZD8 PAXBP1 PHAF1 CD80 OVCH2 LIN54 RAD9B BBS10 PCDH9 MAP3K7CL MXI1 SMIM29 WTIP CELF2 SPTSSB USP42 LRRC8C DUSP26 ITGB3BP PSMA2 PIWIL2 DMTF1 NEDD4 TRPC4AP HMGA2 RFC4 KPNA4 CSRNP1 PCOLCE2 ESR2 HDAC9 PLCB4 BCAT1 SLC22A15 HPGD CRYBG3 PSD3 UBR5 ITGB8 RTKN2 PTPRR EHD4 PCCB KCNIP4 ISM1 TFPI VPS50 FHOD3 TIMM44 GLCCI1 COTL1 CAP2 CCNO PLAC1 CRACD ATP8B1 CDC20B CST4 VPS13A WDFY2 TRPM8 GINS2 GUCY1B1 PDE10A RPL39L WDSUB1 NUFIP1 PRRT4 LRGUK COLEC12 PUM2 POSTN EGFL7 OFD1 EBLN2 LOX GNS COL12A1 TJP1 AKAP12 AFF2 RCAN1 SCFD2 ZNF490 MCUR1 CHST2 ATG16L2 CHRM3 MOV10 FHL1 CDC14B EPHA10 PRKG2 HAPSTR1 LGALS12 LRRC70 GAREM2 CEMIP2 CNDP2 NCOA3 RPS13 CD8A USP46 CEP43 HDHD3 PSMF1 EIF2AK4 RMDN2 PRKD3 EIF2A CREB5 CD2AP SOS1 LONRF2 CTAGE1 C1D TSC22D2 PMM2 CRACDL PDE1A ACADM SIX1 RPL5 INPP1 SLC25A19 IL6ST CKB PKN2 TRIL CFAP20DC KDM3A AKAP10 EXO1 PGRMC2 PCCA PIGV ELOVL6 PSMA1 SLC30A9 CLTC C14orf93 MGAT1 FAM135A ALDH1L2 BTAF1 RYR2 TTC17 STK17A ENOX1 C5orf46 SEC24B BAK1 DST VAPB HSD17B13 EEIG2 SLC25A32 CLGN APIP HDAC2 LY96 ANKRD46 ZDHHC2 PLEKHF2 GSG1 ZNF621 DPYSL3 EIF5B FSCN1 FSIP2 NUDT3 ZNF316 NOX3 KIAA2013 VIRMA ROCK1 MRAS RAPGEF2 GPATCH1 RHOBTB1 DENND6A GNAI1 SLC45A2 SP100 CCDC110 TERB1 SPRY2 BANK1 NXPH3 PHF7 TRMO SSBP2 CEP152 YWHAZ MAPDA SDE2 SEC23IP CACNG4 SHISA3 MAGI1 PRIM2 LPL PDE6D ZNF445 ZNF233 CNOT2 DRAM2 UXS1 GOLGA4 VCPIP1 RAD50 BAMBI SMARCA2 CYCS CFAP300 MCPH1 ZC3H6 PDE4B RDM1 KAT6B TCIM ZNF613 AP1G1 TACC1 PPP4R3B IMPG2 AASDH ZBTB8A ASB14 CPLANE1 RANBP17 LRRC1 KCTD16 RCN1 PARD3 KL CAST LYPD3 PGM1 FAM114A2 TFB1M BBS7 NPNT ATE1 HIVEP2 TBK1 ECPAS LRRC17 SERTAD4 ATP2B1 ABL2 APBB1IP SESN1 DKK2 XPO1 MRPS21 RDH10 SH3BP2 CAMSAP1 ASCC3 RRM1 IGFBP7 GLRB PALM2AKAP2 PPFIBP1 PRDM1 ELP1 KAT6A UPF2 DNM3 SLC7A9 NHS CPSF6 EID1 BMPER PCNX1 ZNF362 MYOF RIPOR2 SYT1 VRK1 GGH CYP4V2 SHANK3 BFSP1 RBM41 ARHGEF33 TECPR1 KIF5B COASY CDC23 CBX3 NUCB2 PDE7B BUB1 UBAC1 TBPL1 WBP11 CC2D1A TDRD6 TRIM33 DISP1 HMGCLL1 CPA4 SETD7 PHYH ZNF138 MRPS16 CHN1 STOM PACRGL CLDN11 OBI1 ATP8B4 BICC1 NOL11 TENT5C MARK1 PHC3 ARL1 CACNB4 CXADR RAD51B COPS2 DPF1 GTPBP10 ZBED11 SHLD1 LUZP1 PRCP EPS15 NR3C2 NCBP1 ZNF549 FILIP1L CCT3 RUSC2 DNAH17 CYTH3 ZFX LAMB1 TRAF3IP2 SLC16A9 GNA13 UBE2E1 PPM1B DIP2C UNC5C SEC16A RALGPS2 RIOX2 ZMAT3 CDC5L CENPU MAP3K2 ABHD15 TMEM68 QRICH2 SMKR1 RSPO3 ADCY9 PGAP1 C3orf80 SLCO1A2 ATXN7L1 REV1 KCTD18 PSMA6 WDR7 PTPN3 ATP13A4 MRPS27 UVRAG AUH IGSF5 SMAD4 TTC29 MAP3K5 KNTC1 LPCAT3 BASP1 UBE2D2 ROBO1 NT5DC3 DCAF4L1 OTOGL CDK6 MMRN1 FBXO38 PRLR EDEM3 EXOC6 SATB2 RABGAP1 ERCC4 CLASP2 MAPK10 PRMT3 MLH1 EPB41L5 MRPL57 CREB1 FREM2 RAB27B CTIF ERCC6L2 FANCC MGA FAM124A LDLRAD3 KCTD9 GALNT10 ARHGAP5 ANKRA2 MYH10 OSBPL1A MAML3 WIPF3 ABCE1 RND3 CGREF1 TRIP11 ZNF217 NSUN2 SLAIN2 HNRNPLL PRDM6 MBLAC2 KIF25 ZNF675 ARID4B RYBP SHPRH USP1 CRPPA NUDT7 HK2 ABCA13 PTPRQ GBP2 CNIH4 MBOAT1 RPRD1A NDEL1 KIF21A LRRC47 JADE3 AHCYL1 CPNE4 SATB1 ARHGEF4 RGS7 IFTAP TMEM178A HS3ST3A1 RAB11FIP3 EIF4E3 SHB TLK1 DACH1 SLC35E4 SIRT5 IFI44 FBLN5 HSPBAP1 SKIC3 FAH MMP13 RTF1 TOMM70 UBXN7 RAP1GDS1 TRIM14 FBXO28 TBC1D32 SCP2 MARCKS MARS2 POLD3 FBXW7 WDFY3 PHACTR1 CTSO ERBB4 ATP2A3 C6orf52 ODAD2 GPNMB MTTP RAPH1 PFKFB3 AP5M1 ATG3 CHN2 NR2F2 PLAUR SMC6 GLRA3 CPOX DLGAP5 PTGES3 ATG10 KIF1B TYW3 BTG1 UBE3C KIDINS220 APLN OSTF1 IARS1 RBM44 SLC25A38 PLEKHG3 RGS7BP SANBR CCBE1 MRTFB CRACR2A NRBF2 ARRDC4 MPC2 ZDBF2 SDHAF4 ZNF397 TMEM165 PRAG1 SCLT1 ADORA2A SSH2 AGO1 FRZB SKIDA1 STAG2 KIAA1191 ZFAND6 GASK1B CST3 LGALS9 CENPP SLC71A1 PTPRK SUPT20H UBIAD1 HAS2 PDIA3 MNMIP1 EDNRA GRHL1 TCN1 PCMTD1 STK17B RIN2 CFAP251 RASGRF2 TM9SF4 DEPDC1 GLT8D2 KCNQ3 LAMTOR5 THSD7A CASD1 KCTD3 JDP2 TTC23L XRN1 DCUN1D1 FZD1 ANO10 NEBL C18orf54 TEAD4 TGFBR1 UBR4 CAMTA1 TTC32 CEP350 SP140 PSIP1 YIPF4 SAFB MSH4 DPY19L3 RIPK3 ZNF770 ST3GAL6 MAPK1 SLC47A1 CPD GIGYF2 PRKCH ZBTB24 SEC63 CERS6 CHORDC1 TKT PHGDH TMEM92 DMXL2 ALS2 WWC2 THRAP3 MOB3B BEND4 DGKH TNFSF10 SPTLC2 RNF169 DIP2B ME1 SMC5 RB1CC1 RAB11FIP4 ABRACL PRKG1 RNF38 IL31RA UBR1 PTK2B ADNP2 DNAH14 NUBPL POMP EDARADD NSMAF IER5 KLRC4 EFR3A ARL4A EIF3H ARHGAP24 MPP1 ZNF41 TMX4 SEC24A UTP4 RGMB FAM177A1 EEPD1 TNFSF15 RIOK3 FZD5 AGA DDX60 EML5 GALNT12 DHX37 TMEM260 GATB CAVIN4 TFEC CRYZ CELF4 TET2 OXTR PLA2G12B GLIPR1 PITX2 SERPINB1 ALDH18A1 PABIR2 WDR17 CD180 JMY SORBS1 EPHX1 DEPDC1B TCF7 PPM1L ADAMTSL4 DOP1A USP24 SLC16A1 USO1 ORC5 KLHL8 PIGK MGAT4C GXYLT2 SAE1 PGM3 SORBS2 TMBIM4 SMARCAD1 LAMP2 MCF2 PPAT TAOK3 TATDN2 CSNK1A1 GNG5 SCCPDH PSPH ZNF385D JMJD1C SLC10A7 GINS3 ILDR2 SEPTIN8 LAMA3 SASS6 ABI1 BCAS3 EGF DPYS RIPOR3 ANTXR2 GK MYO1G PTGR1 ABHD13 TSFM OTUD1 COA7 EPDR1 GBP1 ITPKB KIF15 FHIP2A SEC24D SCN9A ANG AFG2B SMAGP IPO11 CDKN3 GHITM FAM13C STEAP4 RDH12 DPH3 RAB21 CCDC86 EHF TAX1BP1 BNIP3L SLF2 DCLK1 RNH1 CADM1 CFAP97 TNFAIP8 FAHD1 SLC52A3 CSGALNACT1 APH1B RPS6KA3 ZNF567 ATF6 FBXO5 TOR1AIP2 TBC1D8B TIAM2 GM2A FRAS1 CLN5 FKBP15 CHSY1 FBLN7 SOX30 DUSP6 RAD18 TC2N AFAP1L1 LMAN1 MMS22L RCAN2 S100PBP BRF2 ERICH1 CCDC68 NOG WDR41 MAP9 TIPIN ITPR2 AGPS GYG2 NUF2 NIPSNAP2 TRIM38 N4BP2L1 APP MAP1LC3C TESK2 SENP7 CCT6B SH3BGRL2 UMAD1 REPS1 ARAP2 NDST3 LMLN TRMT6 TBC1D20 AP1S2 IFT80 COL27A1 PRUNE2 KCNK2 SBNO1 PARP12 FAM120C IMMP1L EHBP1 MELTF C8orf48 ST7L RGS20 GIPC2 ATP6V1A ITGB1BP1 NFKBIZ SNAPC3 ART3 DTNA OXA1L NAA35 LDHB RRP15 ZNF565 ACSL3 COL1A2 MT1G ASPNAT ARID5B CETN3 RAB3GAP1 EXOC6B FMR1 PPP3CA NFIB TAF6L ZNF654 XRN2 RECK USP14 CBR4 LCOR TMPRSS2 NOL4 BTBD10 FOXJ3 PAQR5 MMUT MPHOSPH9 COQ2 SPATS2L NFATC3 MTFMT CHRNA9 VLDLR TBX19 AGMO PSG11 CNOT4 MISO1 B3GALT5 IGF2BP2 PLPP6 DNAJC2 IAH1 USP38 CADPS2 BCL2L11 ZBED5 RBM45 HOOK1 PNMA2 PTPRS HEATR5B LMO7 CENPN TM7SF3 G2E3 MRTFA ZBTB35 SLC16A7 RIOK2 DSTYK GRK4 GRAP2 CCSER1 IL6R MARK4 PRKACB PKMYT1 GLI3 ITCH MAPK14 LSM12 RASGRP1 UBE3A DLGAP1 LACTB2 SLC6A9 ADO UBE2F STMP1 SNX6 SENP8 CDH19 SLC4A1AP PYGB DNAJB12 KCNQ5 IPO13 SLC26A7 EIF3E ARPC5 MAGI3 FAM124B ANKRD17 KBTBD2 GRAMD2B MKRN3 C12orf75 TMEM158 FBXO36 LRRIQ4 BTBD2 STRN MED13 FOXO3 GLRX3 OXR1 SH3GLB1 STK3 ARFGEF1 NEIL3 KRT10 LAMC1 SFR1 CORO2B ENTPD4 RGS6 PDE3A GLCE UBAP2 TOX TNRC6A PIK3C2A KLHL24 STK39 AZI2 EMC4 RAB32 ACAP2 DOCK9 CENPK TESMIN SFT2D2 PDIA5 IFNGR2 GNB4 TSPAN8 SLC35B4 ROPN1B TMEM267 KCNMA1 SLC35G1 NDP PCDHA1 USP16 ETNPPL PDE9A HTR1B ISOC1 PLEKHA2 TRMT10B MRPS28 ZFP37 INTS2 EPB41L2 GFRAL RAB39A CHIC2 PPM1K ABI2 STOX1 FANCL BORA STN1 PLEKHA1 RNF43 POGZ LDAH MAL2 ANKRD28 TRAF5 RGS17 ZNF202 P2RY1 CERS5 RTN1 HSPB8 EAPP FAXDC2 ZNHIT3 KDM5B KLF10 TFG SH2D1B HSD17B11 GRPR IL1RAP GRIA1 RELL1 HOMER2 CEP112 ZNF706 TBC1D9 SLC17A8 ABRAXAS1 BATF3 KRT39 HSPA4L E2F7 TASOR2 DRC9 CSPP1 HYDIN DHX57 CDC42BPA MECOM MCM9 EIF4G2 TANC2 ZNF253 CYRIB HGD AIM2 NOXRED1 MAPKBP1 HENMT1 CEP85L USP54 CEMIP HDIP1 PGRMC1 PRICKLE1 PDE11A MVB12B PIP5K1B KIF21B ITGA11 RPGR RARB RAD54L2 CPA5 SPRR2D PRR9 PPP4R1 NCAPG DOCK10 TRPM7 KIF2A AP1AR PJA2 MYO5A TMEM169 LRRC4 SPATA18 EXOC5 AXDND1 RABGAP1L DBNL UBE2E3 TIMCC SIPA1L3 GYG1 CCDC125 DPP8 CEPT1 EIF2AK1 MAPRE2 AKIRIN2 ALCAM PLGRKT MYLK2 PLCG2 ARF4 SBF2 IDH1 MTMR14 DCBLD2 SRP19 MEAK7 DYRK2 HSDL2 ATP1A1 PAFAH1B1 SSPN SDR42E1 YBX3 NEMF ANO6 PCF11 TRPS1 PPIL4 TANC1 SIX2 PUM3 MBNL2 ACVR1B UBE3D SHC3 VCL GCC1 UBR3 CAB39L LRRC8D NSRP1 AAK1 WDR72 ALPK1 TOB1 PSMB2 PACSIN1 CLDN23 DDX46 NCALD GPHN RAP1A SETMAR ABCG2 RASSF3 ZNF346 CRLF3 SYNJ2 LRBA RMDN1 OR2B6 PTK2 PAPSS1 ITM2C GALNT3 IFI16 NECAB1 ENKUR MAP2K6 FERRY3 ANKRD50 ARSJ TAF1L OXCT1 BACH1 METTL9 PLCE1 ZNF148 MAB21L3 PCDHGC4 LBR MRPS9 PPME1 ZNF385B GFPT1 HAPLN3 TBC1D14 NCOA1 DLX4 HCCS HADH C11orf96 TMEM221 RIMKLA TRANK1 DLG1 PTP4A1 DNAJC21 CHRNA10 MSH2 CUX1 SLC30A1 OSBPL9 USP53 FAT1 GOLGA5 SIRT3 C1orf226 HPF1 GRK3 MMP15 MTMR2 SMAP1 GSX2 DAD1 PIWIL4 MYO1E LCLAT1 BNIP1 BORCS5 RESF1 RBMS1 TMEM154 WDR75 BDH1 PLD5 TNFRSF9 ILDR1 SEMA3D TMPRSS7 SLC38A6 KIF22 ADK CCDC90B CCDC40 NOSTRIN JAK2 NELFCD FFAR4 EDN1 GOLPH3 ZNF254 ABHD12 H3-5 MRPL48 PTGFR XIAP ERBIN FBXL22 ARHGAP12 ZNF688 VRK2 KBTBD3 C2orf81 AASS PCGF5 FOXP2 AGBL3 NOX5 ANAPC7 ADCK1 CYP19A1 ABCD3 SLC35B3 RAD23B CGA IVNS1ABP THSD7B CCNC VSTM5 NPEPL1 CCDC141 IFNGR1 BTD C1QBP FNBP1L CCSER2 GLIS3 LRRC49 EFCAB13 SLC1A2 SH3TC2 DDX31 CALHM6 STOX2 UTP14A PBX3 FGF20 SLK ATF7IP2 PHEX WSCD1 ADGRL2 HRH1 CSNK1G1 SKP2 IGF2BP3 EIF2S3 UBE2L3 HS3ST5 CFAP96 GK5 CLOCK SRGN MYL12B DOCK5 CALB1 SYT9 NACA2 PSMD14 FAM8A1 UTS2B PAM SSR3 THSD4 USP10 RNF6 MAPK6 AKNAD1 ORC4 AKAP1 FCHSD2 LONRF1 NUDT5 NAALADL2 INTS9 PTDSS1 SLC39A6 ZBTB40 TOM1L1 PIK3R1 MATCAP2 DUSP10 SOAT1 MTF1 NELL2 SEC13 TMEM242 PNISR TLR4 DPH5 EDIL3 KDR GKAP1 ZNF33A PREP TMEM60 EYS TBCK TRUB1 TDRD7 TMEM156 PRSS16 URI1 LURAP1L EXOG SLC25A26 GAS2L3 TDO2 AGBL4 STK38L CARD11 OCLN TSGA10 AP3B1 TECTA FBXO34 CCDC102A RAD51 ANKMY2 GAREM1 ZNF317 HSD17B12 TAF2 KLF4 MRPL21 FAM120AOS MKLN1 PCDH15 FGF5 HOMEZ SLCO4C1 CDYL NAA20 NAV3 COL4A6 ABHD10 ITSN2 CAMSAP2 STYX ZC3H14 ZNF211 GMDS KRT16 CDK20 DIS3 IGF1R RAPGEF1 SPART ADAM29 SMNDC1 MAFB RHBDL3 INPP5D TEC SFPQ TEFM ARHGEF28 RAPGEF4 YEATS2 FAM120A ZNF181 C9orf85 APPL1 GOLM1 BATF2 PAK4 GPD1L FGF14 FMNL2 ITPR1 OGA RBM15 SMAD2 VCAN RBM24 ANKRD31 ZHX3 ZFP1 C2CD3 TNFSF13B ZNF800 TARS1 GORAB MBIP SMPDL3A MUSK SHOC2 DENND5A PLA2R1 SNRNP48 SIPA1L1 RNF19A PTPRF ZNF236 CTSK PGCKA1 PARP6 C9orf40 TTC14 ROBO3 TIGD2 NT5C2 PRKAR2A TXN2 AIF1L GPR137C TLE4 NAA25 PANK1 ITGB1 PLAC8L1 ETV1 ADGRG1 TTC9 KANK1 ZNF568 FXN NRG1 PEX13 ADAMTS1 HTRA3 TPK1 CWC22 RPH3AL SEL1L3 SYT2 CUL3 CYP51A1 SDC2 GPBP1 LNPEP ESRRG RSBN1L RPAP3 NDRG3 HAUS3 LANCL1 NDUFB6 PLAGL1 ADAMTSL3 SPRY4 VSTM1 SNX13 MTERF1 PSMD6 COLEC10 DYNC2H1 ZNF791 NCK2 TNFRSF13B ABCB10 SNORC PYGL SLAMF7 TEX2 SPRY1 USP44 NDRG1 DNAI3 CCDC43 GARNL3 ABCC10 SNX24 SRD5A1 ANAPC4 PARP8 ZBTB18 PPP2R5E MAPK8 USP3 MAP3K9 MEGF10 POLI TANGO6 NTRK2 CDC16 GPC5 LRRC69 EFHD2 RASGRP3 ZNF106 CUBN TADA1 PTPN21 TNRC6C ICA1 WDR89 ZNF280D ACTA1 USH2A SMAD9 MAP1LC3A SLC22A3 COX11 VGLL3 CLCA2 TRPM3 IGFBP3 HSD17B7 RNF182 B3GALNT1 CCAR1 FBF1 FGF12 MTHFD2L PINK1 ACSL4 UBE2T RTL5 LRIG3 KIF11 LRPPRC PLOD2 TRPC6 ZNF468 NFE2L3 ERCC8 THEM4 NENF GUCY1A2 OAZ2 CRADD RFX3 WDR43 AMIGO2 ACOX1 CCDC7 CHPT1 CHKA RASSF10 ADGRF3 ICOSLG FOXN3 FMN1 IL17RA SEPTIN9 UBQLN1 TMPRSS11E TTLL7 HMGB1 MITF SKAP1 ARF6 RGS22 TSG101 ARHGAP32 KCNN2 CDKL5 KIAA0319 MYH3 TFCP2 PHIP BCAS2 MRPL17 EGLN1 SDCBP NEDD1 GOLIM4 ENPP2 METTL22 C1orf116 HECW1 CLIP4 SOCS4 TMCC1 EVL SCIN MTMR6 MAST4 B4GALT4 DAAM1 NIPSNAP1 NEGR1 MAP1LC3B2 ZKSCAN7 ZFP91 DDIT4L FAM13A RSRP1 CNKSR3 ZNF501 SNX29 PDE4D MTHFD1 TOMM5 DENND4A ARHGAP26 MAP2 KCNJ3 MRPL42 ZNF674 SCG5 MIOS MCEE PPA1 AVL9 PPP1R36 CAPRIN2 BPGM TSTD1 APBB2 DERL3 MRPL44 FHDC1 SRBD1 GPR63 INTS8 ANP32D KALRN ZMYM4 PRRG4 ADRB2 CPPED1 MKS1 ESD GPM6A DKK1 TENT2 NCAM2 ARPC3 TMOD3 ZNF451 KIAA1586 TMEM200B ASCL1 METTL4 DOCK4 WNK3 RIDA MYSM1 PLPP1 PPP1CC MYH9 PLPP4 BEST3 PPM1N SLC25A51 PAK1 PIAS1 NR2C1 CAMK2D TBX18 ACTR3 ORC3 PARP4 MGARP ITPRID2 SGMS2 RELN PTBP2 TPM1 TPRKB DYNC1I2 SCG2 SCOC FANCM POU2F1 HNRNPH3 MED1 DAB2 TBC1D1 SLC2A1 PLCH1 POLR2B ECH1 TARBP1 TSC22D1 TRAPPC13 PAIP2B ATG4C NCR3LG1 NAF1 FIRRM PTGER4 SPECC1 LMO2 BIRC6 FBXO3 RUNX1 DIPK1A KCNH3 ZEB1 GULP1 CTLA4 FBXO33 INO80C SEC22C PPARGC1A CFAP70 PCNX4 TRIQK OSBPL8 SH3BP5 CA3 ZMYM1 PCDH18 KIAA1958 ARHGAP25 PIGL GOPC EML1 NTPCR TRIM5 SMIM31 ASPM CLCN5 RETREG3 PET117 HAL RNF152 ACTL6A MOB2 VPS54 CHST12 SLC9D1 RPS6KA2 UBE4B DCBLD1 CSTPP1 ARNT SUSD1 SLC16A14 FAM117B AFTPH POLR3B DCUN1D5 PARPBP LZTS1 BNIPL RAD54B PIK3CA MMAB HIRA ACSS3 TMED9 HYCC1 DEK GALNT1 DGCR6L RPS4X ARFIP2 GUCY1A1 WWP1 PCNX2 MAEL STARD13 ZDHHC21 TM2D1 C1orf74 GFI1 DACT2 RASSF8 RPA4 ITGBL1 PAQR8 OMG FAR1 VTI1A SUV39H2 SIK2 COL11A2 BPTF CINP DIAPH3 TXK UFM1 TMEM144 B3GLCT SLC45A4 GOLGA8B CCND1 RGS4 FGF1 ATM ARG2 TBCEL SLC26A8 SPTSSA MICU1 FGF17 DHX30 ZNRF3 NT5C3A RSF1 UGGT2 ATXN1 OPCML TES SEC31A MSN TNIK ZFC3H1 PPCDC CDIN1 DORIP1 ZNF30 STRAP DSEL TRPC3 STPG2 MORF4L1 CFAP36 CLK3 KCND2 CAPZB COX7B2 MYT1L ZNF438 COL5A2 IFRD1 IL7 CMC1 PRPF39 RWDD4 TNFAIP3 ABCC4 NADK TMTC2 AOPEP VIP EMB PRDM2 MRPS18A NRP2 MAN2A1 DDX52 SIRAL1 DNAJC1 ADAM21 ABHD3 TTN ATG4D CMYA5 SLC25A36 R3HDM2 ONECUT2 F2RL2 SHISA2 KCNAB1 TPP2 CASC3 MAGEE1 RAI14 ZNF804A CLIC4 RNF122 SPRED2 FAM241A CSPG5 LPIN1 DLD FAM133A ELOC MARCHF8 RGS9 RPAIN EFNA5 SLFN5 TP63 TLE3 GTF2A1 DHX36 COX6C ZNF169 KIF13A RBM47 LRP1B ABCA1 NEUROG2 ALG6 TMEM64 TGFBR3 TAB2 ZNF585A ZBTB20 CAT OGFRL1 CCDC91 MED13L UBE2E2 STX7 ZNF704 HNMT STPG1 DNAJB11 ZSCAN29 MMAA EMC2 QKI NAA50 IL12RB2 TSTD3P RFC1 LYSMD4 RBFOX2 CP PRR5L AMMECR1 STEAP2 PPP2R5A FAS BHLHE41 SLC16A12 BMP1 PCDHGA9 SLC2A8 ARFGAP3 SLC30A7 FAM209B CCDC15 SETD2 IFT52 FEZF1 AKAP11 SFXN1 ATRNL1 CSRP2 NAP1L5 STAT5A MPRIP CABIN1 ZNF43 SFI1 HSF2 ADD1 SMCO4 RAVER2 SMAD1 MRPL47 ALDH3A2 FRMD5 HOMER1 CTBS DUT GPD2 SLC40A1 OSBPL3 ESM1 EIF4A3 EFR3B GALNT4 CCDC102B ZPLD1 SLC39A10 NANP MATN2 SF3B1 DCAKD BMP2K SPRED1 ZBTB43 BDNF C7 MLIP DNAI7 ENOX2 PIGB NADK2 FAM227B RCHY1 ZMYND11 VEPH1 ZNF23 RAP2B METTL18 POLE4 TMEM117 SMARCA5 KLHL5 AREG RBM15B AAGAB B4GALNT3 EPHA5 KCNRG CTNNA1 CCT4 DOCK1 TRHDE SMAD7 EBF3 SLC7A2 EPHB3 AQP2 NPAS2 TBC1D8 HMGXB4 POLR1E DNMT3A NIM1K PABPC4L TLL2 PLCXD3 RNF24 SNX16 PAICS GAB2 PLEKHS1 ST6GALNAC3 FH GDNF MIER3 ARHGAP42 STT3B MKX CITED4 ELFN2 PPP2R2A PPFIA2 ZBTB34 KHDC1L BZW1 GDI2 RWDD3 CLNS1A COL21A1 SCAI SH3RF2 TTC13 NNMT FGD4 DLG2 RBM14 DENND1B PBRM1 IFFO2 PLCXD2 TDRKH SEMA6D ADGRB3 DCTN4 GCNA MAST2 CAND1 ATF3 AQR SUMO2 ZC3H18 DMC1 RBIS ATF7IP ACP6 FLRT2 CSNK1D SUGP2 TTC4 TAF7L BICD1 MSI2 PAPPA QSER1 HPS1 PRPSAP1 ACOT11 TIMP4 GPATCH8 THBS1 CFAP95 UQCRFS1 EPRS1 CD38 RBM19 PRKAA2 GREM2 RNF125 ASTN1 STBD1 SOX2 SLC38A1 RNF4 PLEKHA5 ATP6V1G3 ZNF345 GOLGA8A LEPROT SRPK2 ERP44 UACA LTF NDFIP1 PPP2R2B LRRC37A3 CALD1 NOAZFP MGP KMT2A LRP10 ZRANB3 CD200 SACK1B DLC1 RBM33 RPSA2 TMEM171 TNFSF18 PTGS2 RNF150 MAX SSTR1 VOPP1 KLF7 RIMS2 ZNF91 PTPRG SOS2 NREP CDKAL1 MYBL2 ZNF618 DAP3 PPP4R3A PDZD8 ZNF521 ESCO2 NEK7 NSG2 SVEP1 PPIC TNKS2 NIPAL2 SLTM BICDL1 PLCL2 ING3 SC5D DNAJC6 CYP2J2 HS3ST1 ZNF90 ZFR PMP22 CSNK1A1L SYBU SPEF2 CXXC4 ZNF579 MRPL13 FRMD6 PIGX CENPE ADAMTS9 TEAD1 SVIL SLC25A40 KLHDC2 COPS8 SLC18B1 YAF2 LSM14A LRRC37A CRY1 PTPN23 FOXP1 CAPN3 ACER3 TRIM34 MOB1B MAK PTRH2 TMEM192 GPRC5B APOL3 UBE2D3 RC3H1 SCARA5 NCOA7 NAB1 MFSD8 FST CDC42SE2 SLC26A4 IL20 ENTPD7 SLC19A2 EZH2 TRA2A VEGFC SEPTIN7 YEATS4 ZFTA GPAM DIS3L2 ARRDC3 A1CF CCNP ZBTB44 DOCK7 ETFBKMT TCTN3 PHF6 DMXL1 C9orf72 SLC38A2 MEI1 TMTC3 GMFB MMP19 CHEK2 ASNSD1 YY2 CPVL AHCYL2 IPO8 NUP133 LARP7 UBE2D1 DNAI4 HINT3 IFT57 PAPOLA FAR2 TAS2R10 MMP16 ERICH6 NSA2 SPAG1 PPM1D KANSL1 ZNF326 MAP6D1 MSRA ARHGEF26 RTL3 ERAP1 UBAP1L FOCAD SOX6 NPC1 ADAM28 ZNF670 COX18 TSEN15 FRK ATP2C1 DNAJB14 CNNM4 TPD52 ADAM23 MDH1 RPS24 NSUN7 ADGRG6 DRAM1 TSHZ1 RFLNB COX10 CATSPER3 ABHD5 HDAC8 EFNB2 NCOA2 SLC60A2 EEFSEC NEDD4L ZMPSTE24 CMTR1 NABP1 COG7 ZNF829 TIGD6 PPARGC1B CTPS2 GPR37 KIAA0586 HELZ SF3A1 GRB10 IP6K1 CDC50B SLC10A4 ELF2 ACVR1C PIK3C2G EIF2S2 U2AF1 TSKU KRCC1 MANEA GLE1 TCF12 P4HTM TSTD2 MTURN MTARC1 SEMA5B NSD2 PLB1 ERMN PPIH ANKS1B CEP70 KIAA1549L EIF2AK3 PCSK5 ENTPD6 ZCWPW2 MSS51 ATP23 IQGAP2 ANTXR1 ATG5 MAP4K4 NGLY1 SOCS2 CC2D2A PRKCA HSPA13 PNPT1 ZNF439 KIF9 LGR5 SS18 MEF2A GCNT2 AFF1 ZNF429 COPB2 EPHA6 GATM RPS6KA5 GAB1 NEK3 PTP4A2 ZNF431 MEGF9 FHIT SYNJ1 FNIP2 TSPAN12 ANXA6 TMED10 XPO5 SLC22A16 GPR161 CORO6 TMEM161B MINDY2 RBX1 WBP2NL VPS13B ZC3HC1 PPARG L2HGDH ITPRID1 ZNRF2 RAB29 SCFD1 ANKRD13C TIMM17A CDC14C POMGNT2 BORCS7 DNAAF10 GPR39 LPAR3 CNBD1 CFAP58 CNNM2 LMNTD1 RMI1 ANKIB1 KLHL12 RASSF9 RPS6KA1 PNN LYN CMKLR2 SYCP2 HBE1 DENND1A PTPRB APLF CCDC169 SPOCK3 SNAP91 KIF3B KCNMB4 SLC7A1 TPD52L1 PIAS2 SH3RF3 CCNA1 TFPI2 LPP CACUL1 SGPP2 RBM4 IDNK ZNF883 TFAP2C RIC3
Column: 13059_2016_897_MOESM2_ESM.xlsx-G3-gene

Genes (199): ZNF540 LITAF PRNP PPARGC1A ARID5B PELI1 STAT4 NR2E3 CARD11 HIPK2 AIM2 HNF4G ZIK1 ATOH8 ICAM1 WNT10B POU3F2 HR HMGA2 DACT2 PTHLH ASCL1 EDA CD36 ID3 ZNF175 SPDEF THRB GFI1 FOXC1 TAF4B SNAI2 ZSCAN23 ZNF641 KLF2 HMGA1 AHRR MYCL GAS7 SOX4 ANKRD30B RPS6KA5 WNT5A SALL2 CMKLR1 PHTF2 ATF7IP2 CFLAR FOXP4 CDH1 SOX2 CD34 PITX2 TLE1 GPER1 ID1 MKX TNFSF18 CAMK1D CSF3 SP140 TCF4 GRHL2 ZSCAN4 CTH CLU GATA6 FOXP2 TLE4 ZNF467 TXK SMAD6 ZEB1 DEPP1 ARHGEF5 NKX3-1 BHLHE40 HEY1 PDLIM1 SIX2 BNC1 MLXIPL GRHL1 TCF7L1 PARD6A TFEB PRKCH ZNF165 HES2 NR1D1 EGR2 SIGIRR OSR1 SCP2 MEF2C AR FOXO6 DYRK2 DACH1 SP6 IFI27 LRP5 MALT1 NFATC4 GATA2 NLRC5 PLPP3 IL6 NOTCH2 OVOL2 TCF7L2 DAB2IP TNFAIP3 IL33 FOXA2 ZNF521 GLI2 EGR1 HOMEZ NDP LZTS1 GLI1 TBX1 HES7 MYRF MID2 JDP2 MECOM SOX13 GPX3 ZNF665 BATF3 MESP1 SOX21 IL1B IRF5 PBX1 NR4A1 RNF41 SMAD7 MESP2 BACH2 EHF PKD2 RGCC VSX1 TRIM62 CITED2 POU2F2 TLR4 RIPK4 SATB1 PPARG SOST WNT2 CIITA NLRP3 FOXQ1 FZD1 CAMK1G KLF13 LMO2 ETV4 CREB3L1 METTL21A SIX1 RAB17 GATA3 SGK1 IRX3 NEUROG2 JUP GLIS3 FOXN3 SHH TRIM22 ZNF525 EPHA5 MYBL2 CREG1 FLI1 ANKRD2 NKX6-1 TRIM29 CREB3L3 PBX3 SIM2 NR2F1 NFATC1 HMGB2 TRIB2 PITX3 MLIP LEF1 CD40 HNF4A NR3C2 TFAP2C RORB
Column: 13059_2016_897_MOESM3_ESM.xlsx-uniprot_TF_translate_to_entrez-entrez

Paper: PMC4769547
